Paper: PMC4223890
Source: Rummagene, which extracts columns of genes from supplementary tables. Genes are given as human symbols even where the study used another organism, and not in the table's order.

Column: 40303_2012_Article_2.nxml--Gene_symbol
Caption: toxicological screening on gene expression. The same research group performed gene expression analyses in **1**  Genes possibly involved in suicideA2MABCG2ADCY8ADRA2AADRA2BAGTAGXT2L1AHCYL1ALDH1L1APLP2APOEAPOLD1ATP1A2ATP1B2ABACE1BBOX1BDNFC3CD74CDCA7LCDH12CHI3L1CLDN10COMTCRHCSF1RCX3CR1DARPP-32DDIT4DUSP6EFEMP1EIF5AEMX2EPHX1EVCFAM107AFGFR3FXYD1GABRA1GABRA5GABRB1GLULHLA-DPA1HLA-DRAHSPB1HTR2CID4IL17RBITGB4ITPKBLAPTM5LDLRLOC645745lTrkBMETTL7AMLC1MT1EMT1FMT1GMT1HMT1MMT1XNAV2NDRG2NOTCH2NPYNTRK2NTSR2P2RY13p75NTR (NGFR)PCDHB5PLSCR4PPAP2BPRKCIPTPRRRAB31RHOBTB34S100A13SAT1SCN2BSDC2SDC4SLC14A1SLC1A3SLC25A23SLC4A4SLC6A3SLC7A11SOX9 SRYSPON1STCHSYT4TM4SF1TNFSF10TP53BP2TPD52L1TPH2TRIM23TUBB2BTYROBPVIL2WFS1ZFP36ZHX2ZIC1
Genes (99): CRH, ABCG2, MT1X, ETNPPL, GABRA1, LAPTM5, DUSP6, BDNF, CLDN10, SDC4, CD74, BACE1, COMT, AGT, CDCA7L, RAB31, CX3CR1, ZFP36, HTR2C, ADRA2A, NDRG2, IL17RB, DDIT4, GLUL, HSPB1, FGFR3, SLC6A3, PRKCI, NTSR2, ITGB4, TP53BP2, EPHX1, TPH2, SLC1A3, LDLR, TMT1A, ALDH1L1, S100A13, ID4, MT1F, TPD52L1, HLA-DRA, BBOX1, ADRA2B, NAV2, ITPKB, NOTCH2, SPON1, HLA-DPA1, PLSCR4, MT1G, NPY, FXYD1, EVC, APOE, EFEMP1, SAT1, A2M, EZR, CHI3L1, WFS1, SLC14A1, EMX2, FAM107A, PLPP3, MLC1, APLP2, TM4SF1, MT1M, NTRK2, ATP1A2, ZHX2, ADCY8, PTPRR, C3, CDH12, GABRB1, SLC4A4, APOLD1, TNFSF10, SDC2, CSF1R, MT1E, PCDHB5, ZIC1, SCN2B, MT1H, TRIM23, P2RY13, TUBB2B, SLC25A23, AHCYL1, HSPA13, SYT4, EIF5A, TYROBP, GABRA5, PPP1R1B, SLC7A11
